Paper: PMC6925900
Source: Rummagene, which extracts columns of genes from supplementary tables. Genes are given as human symbols even where the study used another organism, and not in the table's order.

Column: 12917_2019_2215_MOESM1_ESM.docx-0-Gene
Caption: RPL32 and B2M were taken from previous investigations [33, 34], while genes of interest (COL**1**)  Additional file 1: Table S1. Primer combinations and accession numbers for tested genes
Genes (7): COL1A1, COL3A1, DEFB4B, FOXP3, IDO1, TGFBR1, TNF
